Paper: PMC6696253
Source: Rummagene, which extracts columns of genes from supplementary tables. Genes are given as human symbols even where the study used another organism, and not in the table's order.

Column: ijms-20-03828.nxml--Code_in
Caption: genes among all 88 CDS genes in S. spontaneum when compared to S. officinarum (**Table 2**)  SNP loci identified in Saccharum spontaneum reference to S. officinarumGTAGGTGATGCGGCTACCTATTGGCCAGGACTACTCTTAAGATACTCCGTC
Genes (9): TAT, ITGA2B, PCYT1A, AGA, SFXN1, GLYAT, QPCT, FBN2, GCG
